Gene lists read by software from the paper's tables and supplementary files (Rummagene). Names were converted to human gene symbols, whatever the organism studied; row order is not kept.

Genes (10): AQP1, AQP10, AQP11, AQP2, AQP3, AQP4, AQP6, AQP7, AQP8, AQP9
Column: ijms-17-01399.nxml--AQPs
Caption: The expression of AQPs in the human and murine large intestine is summarized in **Table 4**  Expression of aquaporins (AQPs) in the large intestine of human and murine rodentsHuman large intestineAQP1AQP2AQP3AQP4AQP7AQP8AQP10AQP11Murine large intestineAQP6AQP9

Paper: PMC5037679
